Gene lists read by software from the paper's tables and supplementary files (Rummagene). Names were converted to human gene symbols, whatever the organism studied; row order is not kept.

Genes (26): NDUFB11, NDUFS6, NDUFA13, NDUFS5, NDUFS7, CYC1, ATP5MC3, CHCHD10, ISCU, ATP5MG, NDUFB10, ATP5F1E, ATP5PB, ATP5MC2, NDUFS8, RHOA, ATP5MC1, NDUFAB1, COX5A, NDUFB7, COX4I1, ATP5F1D, PPIF, COX7A2, NDUFA6, COX7A2L
Column: crc-23-0550-s04.xlsx--Table_S4_Gene_lists_for_gene_scores

Genes (21): HTR2A, RPTOR, SLC4A4, INSR, GPD1, MTOR, ZBTB20, PRXL2C, MLST8, MLXIPL, IFNG, INS, ARNT, PRKAA2, P2RX7, APP, PRKAA1, HIF1A, PSEN1, GAPDHS, IGF1
Column: crc-23-0550-s04.xlsx--Unnamed_1

Genes (75): NCF1, PSMD13, RFTN1, PSMD2, FGL2, SEC22B, HLA-B, ICAM1, IFI30, CTSL, HLA-DQA2, PSMB4, FCER1G, TAPBP, PSMC1, HLA-A, RAB10, SNAP23, PSMD1, HLA-E, HLA-DRA, FCGR2B, PSMB5, PSMC4, CYBB, CAPZA1, SLC11A1, AP3B1, PSMB6, RAB6A, PSMD3, CD207, PSMD8, RAB34, CTSH, THBS1, PSMD7, PSMB7, CAPZB, CANX, CTSS, CCR7, CYBA, PSMA4, AP2B1, CCL19, KIF2A, CLTC, PSMC6, B2M, PSMD4, TAP1, PSMB1, DYNC1H1, PSMB2, PSMD11, RAB7A, PSMA2, CALR, PSMD12, BCAP31, AP2A1, RAB8B, LILRB2, PSMC3, PDIA3, SEC31A, ARF1, PSMB3, RAB5B, PSME2, NCF2, PSMA5, PSAP, PSMA6
Column: crc-23-0550-s04.xlsx--Unnamed_2

Genes (17): LAG3, LEF1, PDCD1, NR4A3, TBX21, S100A4, KLRD1, S100A2, KLRB1, GZMB, PRDM1, NR4A1, KLRG1, CD160, MKI67, IFI27L2, CTLA4
Column: crc-23-0550-s04.xlsx--Unnamed_3

Paper: PMC10809910
